Paper: PMC12036348
Source: Rummagene, which extracts columns of genes from supplementary tables. Genes are given as human symbols even where the study used another organism, and not in the table's order.

Column: eajm-57-1-24559.nxml-Table_2-Gene; eajm-57-1-24559.nxml-Table_3-Genes
Genes (8): STAT3 IGFBP3 HIF1A VEGFA TIMP3 CX3CR1 BDNF SERPING1
